Gene lists read by software from the paper's tables and supplementary files (Rummagene). Names were converted to human gene symbols, whatever the organism studied; row order is not kept.

Genes (948): SAMSN1, EXD1, SVEP1, KDM6B, OR5L2, ERICH1, SPMIP2, PLEKHG2, ADIG, PEX19, KLHL4, ZNF512, GRM5, EPB41L2, TTC12, MYLK3, MAST4, CFAP69, MYLK4, ICA1L, SPATA19, BSND, CDYL2, UBE2L3, BLID, MROH2B, EXD3, DPYSL2, CFHR3, ZNF286A, DDX50, HYCC2, PHB1, C18orf21, ASB16, TEKT5, GHITM, ZSCAN30, E2F4, NDUFB8, IRF1, MSN, HOOK3, FRMD4A, ADGRF3, WDR72, PTPRM, OR8B8, ZNF493, ZNF837, PGLYRP3, PSMD10, GOLM1, CPE, CDKN3, BTG1, MTHFSD, RASGEF1B, RAF1, AMER3, EIF1AX, NDUFA7, COL25A1, PCCB, KDM4C, ADGRA3, TYMS, SLC36A1, MYO1H, HTRA2, GSK3A, AK1, PTPRG, CT83, RBIS, SOX5, MPZL1, EIF4G3, RRP8, ITGA11, ANKFN1, OR1Q1, MINDY3, ANXA1, EFCAB14, ADAM21, SNX32, CFAP46, MED12, NRXN1, RPA1, GAL3ST3, SLC8A1, RNFT2, SF1, EARS2, TTLL4, DPYD, MEGF10, OTOGL, BTBD19, MITF, CYP39A1, GNAQ, PLEC, CREG2, KCTD17, COPS6, BIN3, LEKR1, HYDIN, PPP1R3B, SMPDL3A, BCLAF1, MBLAC1, LRRIQ3, DNAJC13, CCDC32, SETDB2, HTRA4, CHCT1, STXBP1, TP73, WARS1, NADSYN1, OXGR1, AP3M2, CBLL2, ZNF641, TRIM24, SHOC1, ZC3HAV1L, DPY19L1, TAF2, SMIM11, IL27, EHBP1L1, ATP6V1C2, NMT1, NAPB, ZNF114, POU5F2, UBA6, ZSCAN10, SAFB, CCDC198, SEC14L1, LACC1, ZFR, TOP2A, CEL, DGKH, CABLES1, SH3GL1, KLC4, PDE8B, RGS11, CAMKK1, COL27A1, ADAM9, BICD2, CNOT9, B4GALNT3, NDUFA1, B3GNT5, CENPL, LGMN, PRKAA1, BANK1, WFDC8, SPINT1, PPARGC1B, ZNF382, ITGAL, MFSD6L, CBY2, GPNMB, OGDH, OR1C1, ATF3, HGSNAT, A2M, SYTL4, ACACB, RASSF5, NUP133, RHOXF1, SIM1, TAS2R50, DUSP18, ZNF638, LRRC28, SUPT4H1, PTMA, CCDC125, ARHGAP22, PIKFYVE, GIT2, KRAS, TSPO, ENTPD5, OSBPL1A, TRIM40, JTB, PSMB2, PPP2R2A, SLC17A8, TBC1D10A, SLCO6A1, PDILT, NLRP10, CDH7, PRKCZ, CNOT1, PLXNA3, SLC10A7, CARD8, KANSL1L, ARHGAP27, LASP1, SUPT5H, LRRC43, ATG2B, INPP5D, COX6B2, ST6GAL2, KCP, RAD9B, RAG1, NPHP3, DSG2, TMEM237, ZNF585B, OTUD7A, TRPV6, NAGA, C22orf39, HM13, FAM111B, DIPK1A, ATXN1, ARPC5, ALPL, GAB1, BORCS8, ZNF627, AP2A1, TSPAN7, DEFB114, ZACN, EPHA6, PLB1, KLHDC7B, PLAGL2, IKZF2, PCDHAC1, CAPN13, C10orf90, SAR1B, TMED5, DOK5, ZNF417, ADAMTS20, HNRNPK, SOBP, SLC25A43, FAM151A, MANEA, CDK1, FIMP1, TGFBI, C11orf42, SOX6, ZFP82, METTL17, SNED1, PHLDB3, CTTN, CDC42SE2, PNN, TOPBP1, INO80C, CTDNEP1, LKAAEAR1, AK7, RGS12, C3orf49, SAMD14, ADGRF4, MAP3K11, MCF2, SPATA32, CBFA2T2, ZCCHC10, IFNL1, PTPRS, LITAF, EAF2, DNAJA4, FANCM, KIAA0825, DNAJB9, ZNF264, VPS53, OSBP, UBE2K, STMN1, NT5C, BCL2L13, NLGN2, USP28, ADAMTS18, EVC2, CYP19A1, HES1, SVOP, BNIPL, RGS20, EFCAB13, HK1, RAPGEF6, BAP1, TMEM272, ZFC3H1, PGPEP1, OTUD7B, TSGA10IP, FKBP4, MLLT3, BTBD7, LRRC41, PSAP, SRCAP, KLHL40, MTUS2, OTUB2, WFIKKN1, DIP2B, KAZALD1, CES5A, RAN, SIM2, SLC24A4, MAD2L1, NIPSNAP1, RGS7, S100Z, PHTF2, TTLL11, PTPRK, RMDN2, PMM2, CFAP92, MCRIP2, DNHD1, PITPNM2, NFIA, KRABD2, RPAIN, TWIST2, CAPN14, TMEM147, LOC100129098, SAMD15, DNAJB7, ESPNL, GNG2, NFX1, ABCC4, PDE4D, ZNF619, TGFB3, CKAP2, RRM2, CCDC197, ZNF546, STPG3, FAM78B, PAX7, C1orf210, CFAP65, CALCOCO2, SYTL5, SEPTIN6, TAL1, DYNC2LI1, ARID5B, ZKSCAN3, EMP1, TBC1D31, ELMOD2, SLC12A1, H1-8, ATN1, GEN1, RPS27, USH1G, TSLIG3B, ZBTB40, KDM1B, GCSAML, ZHX1-C8orf76, CYTH2, SERP2, SZT2, SON, SFSWAP, PLXNA4, CEP19, C20orf202, TIMM10, PROM2, CXADR, ATRNL1, MTX2, PRKD3, ADPRHL1, KCNK10, FGF7, TMC7, SIGLECL1, RPS6, ARHGAP35, CLU, DRC11, FNIP1, SLC38A4, HAVCR2, PTK2B, COPA, RBSN, LYNX1, SUZ12, KRR1, SARAF, MAP3K13, PTGFR, MATCAP1, DNASE1, PPP1R21, KCNIP3, DAAM1, RICTOR, SYNCRIP, C8orf34, POLE4, USO1, FAM76B, BIRC2, TAAR8, ADAT3, ITFG1, SDE2, GDAP2, MAPK12, FIBP, IFT56, HELQ, MAMSTR, ATP6V1C1, RIN3, ZNF572, COQ10B, DLG1, MRGPRX1, SYNRG, GARIN3, FCN2, KLHL18, SQLE, THADA, UEVLD, ABCB9, CHADL, HPF1, MISO1, ULK2, BTNL9, ABCC11, CCDC27, SLC4A8, ZDHHC19, TAS1R1, ST8SIA4, TTLL3, RCN2, HP1BP3, RBM18, ALG14, CEP57, SERPINB5, TEDDM1, TRIM28, SP1, PRR14L, GPR6, PCDHGA4, PRTG, DEUP1, DTWD1, TMPRSS12, NLRP8, TAAR9, STX16, USP14, DGLUCY, SEC23IP, ALDH1L2, DSE, EIF3A, TRMT2B, MTSS2, NPAS4, SCN1A, NPSA, GTPBP3, NOS1, MAK, TRIM42, PRMT2, ARMH3, KRTAP13-1, DDX24, COP1, LRCH3, MRPL23, SPIN3, SLC5A9, CLDN19, GABRB2, LMX1A, PTBP2, HEMK1, ANO8, MELTF, ZNF697, CDCP1, KAT6A, CAPRIN2, DNAI4, WNT9A, CYB5D1, VCPIP1, VPS37C, ZAR1, DNAJA3, TIPRL, PAPSS2, C5orf46, ATP23, PLCXD2, RBPMS, PAQR3, SNRK, TTL, CD99, GPR37L1, CPQ, SERPINB12, CDC14C, TSPAN10, PABPC1, CIROZ, ALDH1A3, ZNF563, ENTPD4, NBPF3, STKLD1, HAS3, OR2L2, ST6GALNAC5, DYNLT2, C17orf78, ANKRD54, MBD1, BCL6B, AQP10, SPATA6L, NDUFB6, C11orf21, FTCDNL1, SLC17A1, RIMS1, SLC44A5, CCDC185, ASIC5, KLF11, FLCN, TRIM36, PNLIPRP3, PLD1, CFI, TLCD2, TLL1, SPINK6, TNRC6B, RGL3, OCRL, TXNL4A, SYN1, RHOQ, FGF4, NELL1, CD200R1, TXNDC8, CKS1B, TEX22, SLC35F6, ARF3, GBF1, TATDN2, POLK, NLRP9, SELENOW, ARVCF, BSDC1, FCER1G, SETMAR, NXNL1, IQCF1, STOX1, EXOC3L2, BEND7, CFAP157, ZNF446, CCNC, IL31RA, ZNF107, PTCHD1, EGR1, ATP8B3, ACTR2, MFN2, HTR6, HOXC12, FILIP1L, ZMYM3, IGFBP4, ARHGAP5, CACNA1D, SLC37A4, ZMAT3, GPR26, GSTCD, ARMCX5, KCNQ3, MOGAT1, POF1B, CCDC144A, ATG9B, TFAM, NBPF4, ETV3, KRT73, PLA2G4D, ZDHHC18, ZNF569, SNAP25, AP2B1, FAM20B, EPHA7, C15orf62, HINT1, EMC1, SLC1A6, HAT1, TADA1, NTN5, IRAK1, UBAP2L, GREP1, CENPI, SIGLEC11, P4HA3, ACSF3, DNAH6, ZSCAN23, ZNF547, FERD3L, FCGR2A, CEP89, VWA5B1, WFDC13, DNAJC5G, CEP70, CNST, GFPT1, GINS4, HIF3A, IHO1, MYRFL, ATP11B, TIMM17B, AGBL1, MCOLN2, STH, ADGRG5, ZNF85, C9orf43, KIF2A, GABRB1, TXLNA, BORCS5, DZANK1, ACBD3, CNTLN, BTG4, ADAMTS6, CDK10, HSD17B12, ARHGEF2, NIBAN3, ZNF146, C3orf38, ANK2, PRPF38A, PHF20L1, ZNF560, IQCH, RUFY2, TC2N, SOX13, PPIP5K1, TRAPPC10, PTPN7, ANKMY1, FAU, CDK8, RELL1, INPP5A, TMEM72, CIMIP2A, TMEM232, SLC22A24, FAM124A, NDUFB7, ZNF605, RSPO2, LHX9, ATG9A, SF3B2, CBS, DTD2, FAM229A, TAF11, TNFRSF13C, GTF3C3, APOBEC3D, DEFB108B, NELL2, FOXC1, ARF6, HSH2D, TECTB, ARMC8, GNB5, SUSD6, IQSEC3, RNF32, KRT7, RPLP0, MT-ND6, YY1, SLC26A1, SYNE3, STARD6, AREG, PPHLN1, PPARA, UNC119B, RPUSD3, BCL2L2, NLRX1, POU2AF2, TP53, OR4D2, GAL3ST2, RCBTB2, HS3ST3B1, SLC6A11, PKD1L2, UGGT2, TCP11L2, PCNP, EQTN, NEGR1, MLLT6, CDKL3, LCE1B, LAMB1, CSMD1, LARP1B, TMEM135, TNFRSF10A, CRYGN, ZMYND11, NAMPT, HNRNPM, GON4L, PDHA1, GRK5, CLEC2B, MARK1, FRY, GPRIN3, FGFR1OP2, CYP4B1, MSRB3, SDC3, KLHL8, SMIM7, VPS50, THBS1, ITGBL1, TAS1R2, FAM161A, FAM13C, OSGIN2, LMOD3, GIN1, SFT2D1, HDX, FOXK2, FGF22, BLCAP, CD300LF, CERS3, KANSL3, ZNF317, SALL3, PDE1C, DLGAP4, ZNF620, USP36, MACROD2, RECQL4, PRKN, DNAJC14, TMEM185A, DNAH17, USP7, ZNF341, TSTD2, ZNF486, EPG5, BLTP2, SLC4A4, CEP120, PRKCA, NCOR1, PRF1, MIER3, ITGB1, RASA1, RPRD1A, RAP1A, RBM6, TUFM, STIM1, SART3, PARP15, PPIL6, PIGT, SERPINB8, GPRIN2, UROC1, CD74, HILPDA, SNAPC5, UTS2R, NAP1L4, MAOB, NKAIN3, ECE2, GGNBP2, ASB11, FILIP1, RCC1L, NKTR, SAXO2, DCBLD1, STOML1, B3GALNT2, C10orf53, TLNRD1, NBN, OR10A5, CCDC40, ZNF586, LCNL1, ARL2BP, MAGEE1, ARHGDIB, COL9A1, DCAF4L2, SLC9A5, NFS1, CREBL2, NXPH2, DIPK2B, ARHGEF10, IGSF10, CD99L2, MYO6, SYCE1L, PIN1, CFAP161, MYT1L, ASTN2, LSM14B, ACADS, RGS9BP, B3GALT6, PRSS23, ZNF573, FAM234B, BEND2, TAS2R41, METTL21A, PAPOLG, SPATA22, ZBED8L, CCDC82, ELAVL3, MCFD2, DEPDC4, UNC13C, DYNC2H1, CIMAP1A, GNB2, ATP5MF, BEST3, PAK6, SH3BP5, SRGN, LMO3, TRIB1, TSPYL1, GRHPR, COCH, LZTS2, SRRM3, SYT14, GGA1, PPP1R12B, PPP1R10, ALKBH5, CCDC149
Column: DataSheet_1.csv--upregulatedregulatedGSE72925_Gene_Symbol
Caption: Based on the screening criteria of p < 0.05 and r > 0.5 ( **Supplementary File S1**)  List of DEGs from GSE72925  Click here for additional data file

Paper: PMC9492876 (part 2 of 2)
